Paper: PMC11659683
Source: Rummagene, which extracts columns of genes from supplementary tables. Genes are given as human symbols even where the study used another organism, and not in the table's order.

Column: mjae029.nxml-Table_1-Gene_alternative_name
Genes (6): TLR7 SKIC2 EIF2AK2 TLR8 ADAR NLRP1
